Paper: PMC3462772
Source: Rummagene, which extracts columns of genes from supplementary tables. Genes are given as human symbols even where the study used another organism, and not in the table's order.

Column: pone.0046191.s006.xlsx-1-Unnamed_1
Caption: our findings in another independent group of patients (active TB Test Set). 320 transcripts (**Table S3**)  List of the 320 transcripts in the treatment-specific transcriptional signature. (XLSX)  Click here for additional data file
Genes (204): CEACAM6 DYSF G0S2 P2RY14 IFIT3 KCNJ15 FCGR1A ITGB3 SIPA1L2 IFI44 TRPM6 ZNF438 GK CCRL2 TMEM158 FBXO6 DNAJC25-GNG10 MYOF TDRD9 IL1RN PROK2 PPP1R3B PLSCR1 ETV7 IFI6 NCR3 ROR1 SLC68A1 ADGRG3 TIFA PGLYRP1 PLPP2 NTN3 LRRK2 ADCY3 LMNB1 IL4R CCR2 USP32 MXI1 WASF3 ANXA3 RAB20 KCNJ2 CD151 PRRG4 ECM1 CR1 RNF13 PFKFB2 GRAMD1B TGFA GBP5 PARP9 CARD16 MUC1 APOL6 LIMK2 CXCL10 TIMM10 C1QA TAPBP STK3 GCH1 MSRB2 SNX6 TNFAIP6 H4C8 CACNA1E ADM LILRA6 IL1B GBP4 ACKR3 GBP6 CA4 XK SMCO4 CAMP FEZ1 CASP4 NAIP CALD1 ANKRD22 IRF7 HCAR2 SOCS3 FCGR2C DTX3L PLCG1 TLR2 GPR84 VNN1 S100A12 IRAG1 LACTB SLC26A8 DOK3 CD274 LILRA5 GPR141 ELL2 SCO2 RTP4 LIMA1 MAZ SLC22A4 MCEMP1 TGM2 IGF2BP3 H2BC18 CDK5RAP2 BMP2K ALAS2 FYB1 SLC2A14 DHRS12 VNN2 BATF2 SOD2 BCL6 ST3GAL4 ITGAX LRG1 CEACAM1 H2AC21 IFITM3 SP140 LAP3 ASPRV1 FFAR2 LOC400499 CETP NDUFAF3 EPSTI1 HOMER2 C1QC CACNA2D3 ATF3 MCTP2 LHFPL2 GADD45G KIR3DL3 SNX20 USF1 H2AC18 ABHD2 XAF1 SMARCD3 IFI27 CLEC4D DSC2 MAP3K20 HCAR3 PSG3 OPLAH FCAR CASP5 C5 CEACAM8 INSL3 C1QB ASPHD2 H3C4 SERPING1 CREB5 GAS6 ELF2 HPSE CDKN2D SIGLEC5 VPS9D1 SLA MMP9 MYL9 RSAD2 ZMYND15 HSPA6 SCARF1 NLRC4 KREMEN1 SERPINA1 GYPB MAPK14 BMX ACSL1 BLK OSM OAS1 STAT1 AIM2 HP CDC42 SLC6A12 GPR27 CMTM5 TLR6 IFI44L TLR5 GBP1 ERLIN1 ALPL UBE2C DHRS9

Column: pone.0046191.s005.xlsx-664-Unnamed_1
Caption: Next an active TB 664-transcript signature (**Table S2**)  List of the 664 transcripts in the active-TB transcriptional signature. (XLSX)  Click here for additional data file
Genes (482): GGA2 TMEM140 MAP7 IFIT2 CD160 ST3GAL4 ADM MYL9 BACH1 MTFP1 DBP CTRL ANXA3 DOCK5 CASP5 KIAA0319L CARNS1 ZNF783 OR2AG1 C1QB NLRC4 PHAX FCRLA MSRB2 PML ITGB5 SLAMF1 S1PR5 MAPK14 VPS9D1 LHFPL2 RNF213 BTLA TGM2 ACTA2 ACSL1 CLEC2D GAS6 CDH6 PDZD4 JAM3 MCTP1 SAMD9L BATF2 B4GALT5 EPHX2 FLNB CD40LG FBXL16 ZNF337 EPSTI1 GNLY GP9 SACS PTPRJ MGAM SHLD1 FLVCR2 VRK1 MPIG6B AP3M2 DHRS9 NELL2 POLR1E SCARF1 MILR1 MIIP KCNJ15 AIM2 CA5B IRAK3 CXCL10 OSM LRRK2 PSMB9 ZAP70 SERPING1 SELPLG DDX60L MAP3K4 NEMP1 WARS1 KREMEN1 H3C14 IGSF6 BMP2K CAMKK2 FCGR2C DYSF CETP GRAMD1B PJA1 UBASH3A TNFSF13B PARP9 IL18R1 PLOD2 EPG5 BRSK1 GPR84 CD79B GPR68 S1PR1 H2AC18 DDX60 TRAFD1 PDGFA RAB20 UBE2L6 ACACB HSPA6 SERPINA1 PRSS23 NFAT5 IFI35 KLRF1 MAGED1 PLAUR CLEC4D SLC26A8 IFITM1 GADD45G TPM1 COBLL1 GADD45B NCALD ERI1 CDCA7L SIGLEC5 RAB24 TLR2 CREB5 CD5 VNN1 GBP1 ARL4C LIN7A PSTPIP2 PHTF1 FHIP2A MGLL SP140 H2BC21 SMCO4 KLHDC8B LILRA6 TYMP PPP1R13B CD274 PRRG4 PFAS KIAA1671 TSPAN9 LTB4R SLC2A14 CALHM6 IQCB1 LSS POU2AF1 GYG1 GK ASAP2 SLC25A23 CACNA2D3 ATP9A CEACAM1 SLC71A2 ECE1 GCH1 WDFY3 CA4 BACH2 GNB4 SLAMF6 SIPA1L2 P2RY14 IGF2BP3 ITGB3 TARP SOCS3 S100A12 CD151 ZMYND15 SLC22A4 PROS1 PPP2R3A ASPHD2 LBH F2RL1 ZNF540 ZNF329 CNIH4 TAP1 ANKRD22 P2RY10 HOPX TFPI STAT1 BAZ1A ABLIM3 OSBPL10 MEGF9 CHMP5 WSB1 ABHD2 KCNJ2 PGS1 XPO4 ALPK1 TRMT11 MAZ PPP2R2B H2AJ ALPL SAMD3 NOC3L NAIP EEIG1 ESAM JAK2 PTGDR USP32 DIPK1B CAV2 BCL6 CCNB1IP1 CD19 VPREB3 KIF1B CHI3L2 MAGEE1 AFF3 C1QC CHD6 OCIAD2 ZNF654 HP GZMK PLSCR1 PSG3 TOX2 NTN3 RSAD1 RHBDF2 FPR2 IRF1 GBP4 H2AC21 MMRN1 IL1B DAPP1 GLOD4 BANK1 TNFSF10 LY9 QKI HCAR2 ELF2 MXI1 CUX1 LILRA5 WDR54 CCR6 MBOAT2 SAMD14 MAP3K20 GAR1 IL1RN H3C4 ALDH18A1 SECTM1 GNG7 FCER1G TNFRSF25 WNK1 APOL2 CTPS2 LPCAT2 AQP10 GASK1B DNAJC24 C5 TDP1 LRRN3 FCRL2 P2RX7 BEX3 MAP4K1 ITGA2B CMTM5 NAMPT MMP9 MYOF HACL2 PNKD TRIM5 FCGR3B CLEC1B ASGR2 FAS PEAR1 IFIT3 KLHL3 MFGE8 SULT1B1 TREML1 LAP3 DHRS12 MTF1 H4C15 CD79A F13A1 TAP2 TNFAIP6 CALD1 FASN RALGAPA1 ROPN1L CACNA1E GBP5 SPIB GPR27 FAABTP AFF1 BLK SESTD1 NDUFAF3 GBP2 CASP1 RHOBTB1 FCGBP SCO2 WDR36 IL15 KCNMB1 HCAR3 IL18RAP WASF3 SNX20 ADCY3 PLXNC1 CIMAP1B CR1 IFIH1 URGCP TRIM22 FCRL3 OLIG1 FCGR1A MOB1A PYHIN1 IFI44 PARP14 SOD2 CSF2RB HELZ2 PCGF5 NCR3 LMNB1 TGFB1I1 PFKFB3 SIGLEC9 TIMM10 PNOC XK CXCR5 SELP LILRB3 ATF3 DMAC1 GBP6 ITGAX H2BC12 LCN2 KLRB1 CTSA ANKRD9 BMX SMARCD3 SIAH2 HPSE CCDC102A NIBAN1 SARS2 XAF1 FCAR PFKFB2 FYB1 PASK CCL4L2 SLA FASTKD4 ADGRG3 CD320 KLF12 AXIN2 SIRPG VAMP5 LACTB EGF H2AC20 STEAP4 MS4A1 FFAR2 GPR183 MTHFD2 NR1I2 EPHA4 ZNF17 FCMR MPL MARS2 STX11 TSEN54 PTPRE PAAF1 NOD2 PF4V1 TRAF5 DTX3L PLAGL1 MCEMP1 IRF7 LIMK2 CASP7 BEND5 LRG1 H2BC5 ZNF438 DENND1A DUSP3 FBXO6 DRC2 LCK DOK3 TRIB2 USF1 PLCG1 RHOT1 IFITM3 SOCS1 CARD16 LIMA1 IFI6 CR2 CTTN IER3 ETV7 FRMD3 IKZF3 SPARC CD8B SHISAL2A SKAP1 TLR5 ENTPD4 MCTP2 CASP4 APP TAPBP APOL6 TTC27 GALM ZBP1 TMEM158 LOXL3 KBTBD8 CD3E HOMER2 CDK5RAP2 THEMIS RTP4 ACTR5 H2AC19 GUCY1A1 LIMS1 SMDT1 ZNF831 SESN1 ID3 TIFA H4C8
